Paper: PMC11107397
Source: Rummagene, which extracts columns of genes from supplementary tables. Genes are given as human symbols even where the study used another organism, and not in the table's order.

Column: HEM3-8-e80-s008.xlsx-Sheet1-Gene; HEM3-8-e80-s008.xlsx-Sheet1-Ensembl_Gene_ID
Genes (20): JAK2 CBL ZRSR2 IDH1 NOTCH1 CEBPA JAK3 TET2 PDGFRB ATM KRAS CSF3R PTPN11 IDH2 DNMT3A RUNX1 NRAS PTEN KIT WT1

Column: HEM3-8-e80-s004.xlsx-Sheet1-Gene_Mutation
Genes (9): TET2 FLT3 DNMT3A NPM1 IDH2 KRAS IDH1 RUNX1 PTPN11
